Paper: PMC3919139
Source: Rummagene, which extracts columns of genes from supplementary tables. Genes are given as human symbols even where the study used another organism, and not in the table's order.

Column: v1.xml-Table_III-Gene
Genes (5): JAG1 PROM1 KDR CD34 NOS3
